Gene lists read by software from the paper's tables and supplementary files (Rummagene). Names were converted to human gene symbols, whatever the organism studied; row order is not kept.

Genes (10): LTB SGK1 RIPOR2 RTKN2 SOCS3 SLC2A3 ISG20 RASGRP2 KLF2 PIM2
Column: EJI-54-2451265-s001.pdf-0-CD8SP_LTB

Genes (10): NR4A2 CCL5 MATK XCL1 CXCR3 FCER1G KLRD1 ZNF683 PTGDR RGS1
Column: EJI-54-2451265-s001.pdf-0-CD8SP_ZNF683

Genes (10): IGLL1 CTNNAL1 UHRF1 RAD54L MYO7B RRM2 DSCC1 MYBL2 E2F8 CDC45
Column: EJI-54-2451265-s001.pdf-0-DP_P_2

Genes (10): GNLY CCL4 PRF1 CD160 CMC1 GZMA GZMM CST7 GZMK NKG7
Column: EJI-54-2451265-s001.pdf-0-CD8SP_GZMM

Genes (10): CDCA3 E2F8 H4C3 SPC24 ESCO2 KIF15 TMSB15A CKAP2L SPC25 MXD3
Column: EJI-54-2451265-s001.pdf-0-DP_P_3

Genes (8): MSH6 GINS2 UNG MCM5 ODC1 UHRF1 MCM2 MCM4
Column: EJI-54-2451265-s001.pdf-0-DP_P_5

Genes (10): E2F1 PHF19 GINS2 TK1 COTL1 GIMAP4 FAM111B MT2A TUBA4A ANXA2
Column: EJI-54-2451265-s001.pdf-0-CD8SP_cycling

Genes (8): RAG1 CD4 CYP2U1 NLGN4X PAFAH2 PITPNM2 CHRNA3 CD1C
Column: EJI-54-2451265-s001.pdf-0-DP_Q

Genes (10): KIF20A TROAP CENPF PLK1 ASPM KIF14 UBE2C CENPA CCNB1 CDC20
Column: EJI-54-2451265-s001.pdf-0-DP_P_4

Genes (10): ARMH1 CCR9 TOX2 RTKN2 CD28 TIAM1 ACTN1 HBS1L SMIM24 EPHX2
Column: EJI-54-2451265-s001.pdf-0-CD8SP_TOX2

Genes (10): CCNB2 KNSTRN PIF1 HMMR DEPDC1 GPSM2 CCNB1 UBE2C CDC20 PLK1
Column: EJI-54-2451265-s001.pdf-0-DP_P_1

Genes (10): FCRL3 TNFRSF1B XCL2 RGS3 TRAF1 XCL1 TNFRSF9 HOPX IGFBP4 CRTAM
Column: EJI-54-2451265-s001.pdf-0-CD8SP_TNFRSF9

Genes (8): CXCR6 ALDOC IL4I1 CCR6 IL23R SRPX SLC4A10 NCR2
Column: EJI-54-2451265-s001.pdf-0-KLRB1_17

Genes (10): NT5DC2 HILPDA CDC25A PIMREG ASS1 PLK1 CDKN3 ID1 FHL2 NCAPH
Column: EJI-54-2451265-s001.pdf-0-DP_P_Q

Genes (9): DUSP6 ANXA1 PHLDA1 TMEM273 BACE2 HPGDS CD200R1 KRT1 IL13
Column: EJI-54-2451265-s001.pdf-0-KLRB1_2

Paper: PMC11628907
